Paper: PMC7068110
Source: Rummagene, which extracts columns of genes from supplementary tables. Genes are given as human symbols even where the study used another organism, and not in the table's order.

Column: ioz217.nxml--Gene_symbol
Caption: and vascular endothelial growth factor A (VEGFA; FC = 1.22, FDR = 0.15) (see **Table 2**)  Significantly different genes (absolute FC ≥ 1.2, FDR ≤ 0.2) involved in ovarian steroidogenesis (ref: Ovarian Kaleidoscope Database) between sows with high-COC-quality (93 ± 15% high-quality COCs (N = 4)) vs. sows with low-COC-quality (54 ± 12% high-quality COCs (N = 4))CYP19A2CYP19A3CYP51ENSSSCT00000010858HSD17B7HSD17B4PORVEGFAEPHX1IHHPTCH1PPARGLGALS1GHRKLF13
Genes (12): PTCH1 HSD17B7 HSD17B4 CYP51A1 KLF13 PPARG POR VEGFA GHR EPHX1 IHH LGALS1
